Gene lists read by software from the paper's tables and supplementary files (Rummagene). Names were converted to human gene symbols, whatever the organism studied; row order is not kept.

Genes (11): SOX18 KLF4 FOXM1 SOX7 SMAD6 GATA2 SOX17 KLF2 ERG STAT3 GATA3
Column: ijms-25-09726.nxml-Table_1-Transcription_Factor

Paper: PMC11395311
